Paper: PMC4063876
Gene lists read by software from the paper's tables and supplementary files (Rummagene). Names were converted to human gene symbols, whatever the organism studied; row order is not kept.

Column: v1.xml-Table_1-Unnamed_0
Genes (10): MMP14, ANGPTL5, ANGPTL2, ANGPTL4, ANGPTL1, ANGPT2, ATP5F1B, ANGPTL7, ANGPTL6, ANGPTL3
